Gene lists read by software from the paper's tables and supplementary files (Rummagene). Names were converted to human gene symbols, whatever the organism studied; row order is not kept.

Genes (39): ACVR1B, AKT2, ARID1A, ATM, ATR, ATRX, AXL, BAP1, BARD1, BRAF, BRCA1, BRCA2, BRD4, BRIP1, CCND1, CCNE1, CD22, CDK12, CHEK1, CHEK2, ERBB2, FANCA, FANCD2, FANCI, GNAS, KRAS, MYC, PALB2, PIK3CA, POLE, RAD50, RAD51, RAD51B, RAD51C, RAD51D, RB1, SMAD4, STK11, TP53
Column: mmc2.pdf-0-Unnamed_1

Paper: PMC12836705
